Paper: PMC11731106
Gene lists read by software from the paper's tables and supplementary files (Rummagene). Names were converted to human gene symbols, whatever the organism studied; row order is not kept.

Column: MCO2-6-e70047-s001.docx-4-Node_Name; MCO2-6-e70047-s001.docx-5-Target
Genes (5): CASP3, AKT1, ALB, EGFR, MMP9
